Paper: PMC12265769
Source: Rummagene, which extracts columns of genes from supplementary tables. Genes are given as human symbols even where the study used another organism, and not in the table's order.

Column: NIHMS2089047-supplement-MMC1.docx-1-Antibody
Genes (8): PECAM1 PTPRC CD19 CD4 IL7R CD8A CD38 SELL
